Source: Rummagene, which extracts columns of genes from supplementary tables. Genes are given as human symbols even where the study used another organism, and not in the table's order.

Genes (17): FAU RPS13 RPS20 RPS23 RPS27 RPS24 RPS28 RPS5 PSMD1 RPS16 HTR1E RPS19 RPS17 RPS18 RPS25 RPS29 RPS26
Column: geab016_suppl_supplementary_table_s1.docx-0-Fig_No
Caption: positive (TP) chemicals, with concordant in vitro and in vivo genotoxicity and/or carcinogenicity data (**Supplementary Table S1**)  Click here for additional data file

Paper: PMC9071061
